Paper: PMC11909274
Source: Rummagene, which extracts columns of genes from supplementary tables. Genes are given as human symbols even where the study used another organism, and not in the table's order.

Column: 41467_2025_Article_56981.nxml-Table_1-Genes_sequenced
Genes (10): USP12, RAD18, UHRF1, TP53, DNMT1, USP10, CDKN1A, USP39, MDM2, USP7
